Paper: PMC10611041
Source: Rummagene, which extracts columns of genes from supplementary tables. Genes are given as human symbols even where the study used another organism, and not in the table's order.

Column: vetsci-10-00596.nxml--Gene_name
Caption: data, qRT-PCR analysis was performed on selected DEGs associated with immune responses. The results (**Table 3**)  Validation results of RNA-sequencing data using qRT-PCRqRT-PCRNOS2TNFAIP3CTSLMMP9CSF3IL1R2CCL20TNFRSF13BF3CXCR2
Genes (10): NOS2, TNFAIP3, CTSL, CCL20, IL1R2, MMP9, CSF3, TNFRSF13B, F3, CXCR2
